Gene lists read by software from the paper's tables and supplementary files (Rummagene). Names were converted to human gene symbols, whatever the organism studied; row order is not kept.

Genes (7): CHRM1, HTR2A, HRH1, HTR2C, DRD4, SLC6A4, CHRM3
Column: tp20176a.nxml--Gene_symbol
Caption: and 5-HT2C receptors in prefrontal cortex (PFC) and caudate nucleus, respectively (Figure 3 and **Table 1**)  Difference between pharmareceptomics fingerprints of clozapine and chlorpromazineSLC6A4HTR2CHTR2AHRH1ADRA2A*CHRM3CHRM1DRD4HTR3A*

Paper: PMC5438035
